Paper: PMC8497275
Gene lists read by software from the paper's tables and supplementary files (Rummagene). Names were converted to human gene symbols, whatever the organism studied; row order is not kept.

Column: 41388_2021_1985_MOESM9_ESM.xlsx-ER_targets_ER_sites_annotation-Nearest_Ensembl
Caption: Supplemental Table 3
Genes (395): A4GALT, GNA14, C5AR2, ABCA4, RUSC2, HEY2, CUEDC1, ADAMTS9, SGK1, CLMP, B3GNT3, PLAAT3, RGS16, FGD5, HPN, ABCA3, BCR, WFS1, B4GALNT3, TNS1, GSE1, AKAP1, AFF1, PLXDC1, DNMBP, SYBU, VASN, GALNT16, SH2D3C, ZNF703, TMED8, NAV2, PLCD3, BCL2, ADORA1, GRIK3, FAM131C, SLC22A4, HPGD, CD9, DLX3, SOX9, ARHGEF10L, FOXN1, ANXA9, PPIF, EGR3, SPEG, INHBB, TFCP2L1, CISH, GRIK4, GADD45G, ITPK1, AQP3, COL18A1, B4GALNT2, SUSD3, ANO1, EMX1, MICB, SMAD7, ADAMTSL5, KRT15, CELSR1, GSG1, JAK1, GPR68, INSYN1, RHOBTB3, MANEAL, OSTF1, TMEM120B, KAZN, TFF3, PDLIM2, UPK3A, RUBCNL, KCNK6, NKAIN1, PPM1J, ULK1, SCNN1B, SIGLEC15, PSG9, CSPG4, FARP1, PLA2G10, TBC1D10A, SPINK4, ENTPD3, STK24, TBKBP1, FLNB, C1QTNF6, ADIRF, SPATS2L, PGR, LYZL2, DAPK2, HR, LAMA3, SHB, P2RX7, TGFA, ADRA2C, SPSB1, MGST2, AXIN1, CCN5, SULT2B1, ACSS1, TPD52L1, SDC1, PRDM1, CHD9, PRAG1, SYNJ2, RETREG1, RTKN, SEC14L2, BMP4, CXCL12, SDC2, ENPP2, FOS, ABAT, SPTBN4, PNPLA3, SEMA3B, NTRK2, FMN1, PARM1, KCNF1, PKIB, DHRS2, CDH1, OVOL2, LDHD, PLEKHG6, SPATA9, NDRG4, NRP2, SLC37A3, PBX4, PRKAG2, TPM1, NCMAP, CA12, HSPB8, TFF1, FOSL2, SIAH2, SLC16A2, PLIN5, HLA-DRB1, FAT4, DLC1, TGM2, RASA3, BLVRB, SEPTIN9, MYEOV, LRRC15, ADCY5, CELSR2, SEC14L5, LHX4, KCNK12, BMPER, SH3TC1, ELF3, CFAP99, BRINP2, IGFBP4, CPM, ASB13, PSD2, RARA, B3GALNT1, CDON, SVIL, NXNL2, HAAO, TMPRSS3, JARID2, SPNS2, SOCS1, FLVCR2, AGR3, NRIP1, TNS4, FAM43A, MAP3K8, DIO1, LRIG1, ISG20, PRSS27, ARL3, RNF144A, FOXC1, CACNG4, SPOCD1, ZMIZ1, IRS2, IL2RB, BATF, SYNPO2L, ANKRD2, RET, RGS10, STC2, SLC2A8, WHRN, PCP4, NBPF4, PADI3, GSG1L, SMPD3, ARHGEF26, AP1B1, ENTPD8, SBNO2, DEGS2, USP35, JAK2, HES1, CACNA1I, MINDY1, CCDC80, CXXC5, PTGES, CYP26B1, BTBD19, TRPC6, CLMB, SIDT2, SLC25A42, CARD10, DOK7, COPS9, SMOX, PXK, PIP5KL1, RHOD, IL20, HS3ST3A1, SCARB1, PIWIL4, TIFA, BARX2, KLF4, COL12A1, VWA2, CBFA2T3, PLOD2, KCNK15, SH3BP5, COLEC12, P2RY2, WWC1, CYP4F22, CHST8, ADCY9, NEIL2, IGF2BP1, GADD45B, NDRG1, RHOBTB1, NOS1AP, CASP7, TSKU, EPB41L1, TMPRSS2, USH1G, DEPTOR, KCNK5, GLDC, ELF1, PITPNM2, ATP11A, RAPGEFL1, FAM25C, CYP4F11, TLR5, SLC25A24, DOP1B, ST6GALNAC4, FAXDC2, FGFR2, PDLIM3, GAB2, RASGRP1, ATP6V1C2, TMEM229B, ABHD2, KIF21A, SMTNL2, MBOAT1, SLC47A1, LONRF2, SNX24, CCND1, PRSS22, KLF10, FHL2, ENTREP1, SLC26A1, FAM178B, CILP2, SDK2, LRRN2, TH, HEG1, SYNDIG1, MAN1C1, SCNN1G, SNAI1, CHPT1, FOXK1, LMO1, XBP1, BCL11B, MAFB, UGCG, TMEM255B, USP31, MERTK, YPEL2, KDM4B, PGBD5, DMRT2, GRIN2C, FAM3B, C6orf132, EEPD1, SYNE3, CCDC88C, GREB1, SLC7A5, EEIG1, AMZ1, KSR1, HCK, PKDCC, PODXL, NR5A2, TIPE3, SLC2A14, SEPTIN5, UST, RNF223, ST8SIA6, PTPRH, SMOC2, RNF224, MN1, ZNRF1, ECE1, NHERF1, VWF, CYP24A1, CALCR, MCF2L, OSGIN1, RAMP1, TIPARP, ANKRD29, SLC1A2, TJP3, CLDN23, KCNC1, KCTD6, ZDHHC22, MREG, CACNA2D2, SYT8, SLC25A25, RAB31, GCOM1, CD82, WNT16, SLC2A1, PPP1R3B, CD22, PDGFB, MYB, HDAC11, ADRB1, MPPED2, TMEM266, ARRB1, SYT12, RBM24, NBPF6

Column: 41388_2021_1985_MOESM9_ESM.xlsx-ER_targets_ER_sites_annotation-Gene_Name
Caption: Supplemental Table 3
Genes (396): UPK3A, SPATA9, GALNT16, NXNL2, ASB13, ENPP2, BMP4, SEPTIN5, PLIN5, OVOL2, PNPLA3, ITPK1, LDHD, PXK, RAMP1, PPIF, TMEM120B, TGFA, TBC1D10A, SYNDIG1, SLC22A4, GLDC, SMTNL2, MINDY1, MYEOV, FGFR2, MAP3K8, SNX24, DNMBP, VASN, UST, SEC14L5, CELSR2, SDK2, ANKRD2, CLDN23, NR5A2, B3GALNT1, ARRB1, JAK2, SLC25A24, SCARB1, USH1G, DLX3, ENTREP1, FOS, CACNG4, PCP4, TIFA, MN1, ZNF703, B3GNT3, HR, RHOBTB3, RUBCNL, NEIL2, KCNK12, PPP1R3B, PITPNM2, HEG1, DLC1, USP31, IGFBP4, CALCR, BTBD19, TMPRSS3, IGF2BP1, SMAD7, RET, TPM1, SUSD3, PGBD5, ARL3, KCNC1, FAM131C, HCK, RASGRP1, BCL11B, ZDHHC22, FOXK1, RUSC2, HES1, NKAIN1, SPINK4, MREG, SPEG, CYP2B6, ZNRF1, WWC1, HLA-DRB1, WFS1, SMOX, CXXC5, ZMIZ1, FARP1, SMPD3, MICB, PRSS22, P2RX7, CBFA2T3, PLCD3, FGD5, SIDT2, COPS9, BCL2, SDC1, BARX2, AMZ1, DEGS2, PDLIM2, YPEL2, ANKRD29, RTKN, TH, RBM24, ABCA4, INHBB, JAK1, GRIK4, GCOM1, FAM3B, PLAAT3, LYZL2, SOX9, ADRB1, TGM2, ELF1, FAXDC2, C1QTNF6, C5AR2, PTPRH, OSTF1, SHB, DMRT2, GAB2, GADD45G, ARHGEF26, SCNN1G, KLF4, CFAP99, TJP3, TMPRSS2, LRIG1, SBNO2, CPM, ATP11A, ULK1, SEC14L2, TNS1, EPB41L1, CACNA2D2, FOXN1, COL18A1, ADCY5, EEIG1, FAM43A, PKDCC, HPGD, SMOC2, ENTPD8, DHRS2, ANXA9, LONRF2, SLC1A2, ACSS1, RHOD, EGR3, ARHGEF10L, AP1B1, B4GALNT2, EMX1, WNT16, GSG1, GSG1L, SLC2A14, RNF224, P2RY2, CASP7, IL20, SLC16A3, COL12A1, PLOD2, TIPARP, EEPD1, ST6GALNAC4, LRRN2, TSKU, RHOBTB1, SPOCD1, SEPTIN9, TFCP2L1, SOCS1, BCR, SPATS2L, ELF3, BRINP2, CYP26B1, TFF1, OSGIN1, MPPED2, SYBU, KCNF1, PDLIM3, RARA, CHPT1, MBOAT1, ABCA3, PLXDC1, ENTPD3, MAFB, CCN5, PARM1, CD22, GNA14, LRRC15, AQP3, SNAI1, PSD2, STC2, FLVCR2, ECE1, CLMB, STK24, SPTBN4, INSYN1, SPSB1, LHX4, RAPGEFL1, HSPB8, HPN, KAZN, NBPF6, TBKBP1, B4GALNT3, TFF3, CISH, RAB31, TPD52L1, TLR5, PLA2G10, FAM25C, KCTD6, PRAG1, RASA3, PRSS27, RNF144A, LAMA3, FOSL2, RGS10, CYP4F11, MERTK, ABAT, SYNPO2L, XBP1, SPNS2, SH3BP5, KSR1, GADD45B, GSE1, KCNK5, USP35, CD82, CILP2, IL2RB, DAPK2, PIWIL4, SYT8, MANEAL, VWF, GREB1, AGR3, TNS4, CYP24A1, DIO1, SEMA3B, PADI3, TRPC6, PRKAG2, CARD10, AXIN1, SDC2, PDGFB, RGS16, DOP1B, DOK7, BMPER, CDH1, SIGLEC15, SYNJ2, ADORA1, DEPTOR, COLEC12, SYNE3, HS3ST3A1, CHD9, KCNK6, UGCG, FAM178B, MGST2, RETREG1, MAN1C1, TMED8, NTRK2, CUEDC1, CYP4F22, CACNA1I, CDON, FMN1, LMO1, ANO1, SH3TC1, SLC37A3, HDAC11, CLMP, KLF10, JARID2, PKIB, AKAP1, NOS1AP, KDM4B, SGK1, PPM1J, SYT12, NBPF4, ISG20, SLC2A1, AFF1, CXCL12, BATF, CCDC80, KIF21A, SCNN1B, TMEM255B, SLC25A25, CELSR1, PSG9, CCDC88C, MYB, NHERF1, HEY2, ADIRF, KRT15, TMEM266, SIAH2, IRS2, SLC26A1, SULT2B1, GRIN2C, FOXC1, CCND1, MCF2L, GRIK3, SLC25A42, SH2D3C, CA12, NCMAP, SLC7A5, PODXL, ABHD2, NDRG4, CD9, PIP5KL1, ST8SIA6, HAAO, SLC2A8, ADRA2C, PGR, FLNB, SLC47A1, TMEM229B, PBX4, GPR68, RNF223, C6orf132, FHL2, ADAMTS9, CSPG4, NAV2, ADCY9, PLEKHG6, NRIP1, BLVRB, KCNK15, CHST8, WHRN, FAT4, SVIL, ADAMTSL5, PRDM1, NDRG1, NRP2, TIPE3, PTGES, VWA2, ATP6V1C2, A4GALT

Column: 41388_2021_1985_MOESM9_ESM.xlsx-ER_targets_ER-SRC3-RAC1_sites-Nearest_Ensembl
Caption: Supplemental Table 3
Genes (263): SLITRK1, GADD45B, TPBG, SLC37A3, ADRA2C, PSD4, ZC3H4, ST8SIA6, PODXL, SLC1A2, DOK7, RAB30, KAZN, MED9, RAB31, SLC7A2, CHPT1, RAPGEF4, LRIG1, B4GALNT3, SUSD2, USP25, FOXK1, FHL2, P2RX7, ASB13, KCNC1, SPATA9, CD22, SHB, SEPTIN9, RAPGEFL1, PKP4, UST, SYT1, KLF4, CDH1, EPB41L1, DEGS2, SHOC1, AQP3, CCND1, ABHD2, PTPRG, UPK3A, BCAR3, SYNE3, AGR3, SYNJ2, RUNX2, SCARB1, STK24, PKIA, EEIG1, TMED8, PRSS23, TMPRSS2, BCL11B, GNA14, PBX1, IGFBP4, CHD9, SLC29A3, FOXC1, P2RX4, TBCA, SUSD4, B3GALNT1, ITPK1, SPATA7, OTOL1, TMED10, DHRS3, ATP6V1C2, BATF, SMS, PNOC, SNX31, JARID2, BCL2, USP40, B4GALNT2, PLOD2, ADRB1, DOP1B, PLEKHF2, STEAP4, CILP2, GAB2, MGST2, SELENON, HEG1, ST8SIA4, ZMIZ1, TMPRSS11A, AKAP1, CASP7, SYNDIG1, CLMB, EMX1, BMPER, B3GNT3, CELSR1, SBNO2, UHRF1, TMEM210, PGPEP1L, SLC1A1, ABCA4, MAFB, ARL3, DHRS2, DLC1, COL18A1, PGR, CUEDC1, NCMAP, TFCP2L1, ARRB1, TMEM229B, AXIN1, SENP8, KCNK15, INHBB, HES1, HCK, ENTPD3, ARK2C, DNMBP, SIAH2, SLC37A1, PFDN4, FOS, WDR93, SLC25A24, AMZ1, SPATS2L, GSE1, MBNL3, GPR68, MAOA, UXS1, ANKRD2, NHERF1, ACSS1, CELSR2, MGP, DMRT2, SCIN, SMAD7, TPD52L1, STC1, FOXN1, SETD7, SPTBN2, ANKRD29, PLIN5, ZIC3, MCCC2, TIAM1, PACS1, RERG, AP1B1, SIDT2, SVIL, SPINK4, PLGRKT, MANEAL, CCN5, JAK1, CYP24A1, ABCB4, SNX10, C6orf132, WSB1, TSKU, PLAAT3, ABAT, WWP2, CD9, CXCL12, TSHZ2, PPCDC, NR2F2, DEPTOR, SPINK1, LYZL2, FGFR2, TGIF2, CXXC5, LAMA3, MPPED2, ADCY9, HEY2, NRP1, NAT9, SASH1, KCNK6, NBPF4, NRG3, NRIP1, ELF3, CALCR, SUCO, PRDM1, TOB1, SYT6, MREG, TLE3, ENPP2, XBP1, KCNK5, TBKBP1, ECE1, TFAP2C, PKIB, C1QTNF6, NAV2, P2RY1, GSG1L, P2RY2, TNS3, TRMU, ZNF79, NIPAL3, TFF1, RHOB, RARA, A4GALT, SMOC1, RASEF, LONRF2, MUCL1, NBPF6, PRG4, HAAO, FMN1, TGM2, KCTD6, SYPL1, OSGIN1, USP32, CACNG4, MICAL2, JAK2, NUTM2A, MERTK, UMODL1, KDM4B, GREB1, SYCP3, ARHGEF10L, MPHOSPH6, RHOBTB3, ELF1, ANXA9, PDHB, SOX3, PRB2, SIGLEC15, ARHGEF26, MYBPC1, EGR3

Column: 41388_2021_1985_MOESM9_ESM.xlsx-ER_targets_ER-SRC3-RAC1_sites-Gene_Name
Caption: Supplemental Table 3
Genes (232): FMN1, SOCS1, TRPC6, KAZN, ARL3, COL18A1, SLC37A3, STK24, ULK1, CCN5, ABHD2, FGFR2, MAFB, TMPRSS2, RHOBTB3, GNA14, MREG, SEPTIN9, NXNL2, TLR5, ASB13, SPATA9, NAV2, EPB41L1, LYZL2, DOK7, P2RX7, RAB31, PBX4, NRP1, CYP24A1, TPD52L1, HAAO, BATF, CACNG4, TGFA, CD9, GSG1L, ARRB1, LRIG1, MINDY1, HEG1, FOXK1, NKAIN1, SYPL1, ARHGEF26, TH, IGFBP4, STC2, DNMBP, CELSR1, GREB1, A4GALT, SPINK4, WFS1, ANKRD29, SIDT2, BCL11B, CUEDC1, DLC1, ZDHHC22, MAP3K8, ANXA9, ABCA4, MANEAL, PLAAT3, TSKU, SYNDIG1, MGST2, SYT12, ZNRF1, UST, PGBD5, ADCY9, TMEM229B, FOXN1, HEY2, NBPF4, NBPF6, TOB1, SH3TC1, CALCR, CDH1, SNX24, TMPRSS3, JAK2, AGR3, ELF3, PLIN5, HCK, FOS, SOX9, TFCP2L1, KCNC1, PRDM1, SULT2B1, RET, INHBB, SYT8, SMAD7, B4GALNT3, NCMAP, CD22, SCARB1, B3GALNT1, FOXC1, BMPER, SHH, RUSC2, JAK1, CHPT1, TFF1, EMX1, PRKAG2, PDLIM3, ABAT, CYP2B6, JARID2, SPATS2L, SYNJ2, MICB, PODXL, ARHGEF10L, CXCL12, SHB, SYT1, EEIG1, GSE1, DEPTOR, ENTPD3, PTPRH, NRIP1, KCTD6, CLMB, MCF2L, PPIF, RARA, ACSS1, AXIN1, BCL2, SBNO2, RNF223, CILP2, SEMA3B, CCND1, SUSD4, ELF1, DOP1B, PKIB, DHRS2, PLEKHG6, USP31, UPK3A, PGR, ITPK1, SLC1A2, KCNK5, GPR68, DMRT2, ZMIZ1, MYEOV, RHOD, SYNE3, ABCB4, PADI3, SMTNL2, XBP1, MERTK, C1QTNF6, KCNK6, PKDCC, TGM2, TMED8, B4GALNT2, GAB2, ADRA2C, ADRB1, SGK1, CXXC5, VASN, TIFA, DHRS3, CHD9, PLOD2, PRSS27, OSGIN1, ANKRD2, SPOCD1, P2RY2, FHL2, SVIL, AQP3, AP1B1, AKAP1, OSTF1, NR5A2, EGR3, ECE1, SIAH2, CELSR2, MBOAT1, WWC1, KCNK15, GADD45B, AMZ1, ATP6V1C2, RAPGEFL1, SMOX, MPPED2, KLF4, TBKBP1, SPTBN4, C6orf132, SCNN1B, SIGLEC15, HES1, RASGRP1, SLC25A24, DEGS2, PSG9, TMEM120B, ENPP2, CASP7, USP35, NHERF1, ST8SIA6, OVOL2, LAMA3, B3GNT3, LONRF2, KDM4B, MYB

Column: 41388_2021_1985_MOESM8_ESM.xlsx-Sheet1-GeneID
Caption: We detected 731 genes with >**2**  Supplementary Table 2
Genes (477): PGR, SUSD4, RASL10A, ZDHHC22, PPFIA4, ELOVL2, IL20, EEIG1, KCNF1, SLC37A3, CIMIP5, MYB, KLF4, ARRB1, CACNA1I, SDK2, TGM2, DNMBP, ZNRF1, FLVCR2, DIRAS2, TMPRSS3, ARHGEF26, COL12A1, ANKRD18B, MPPED2, SUSD3, ADORA1, CCDC88C, KLK11, HRK, JAK2, PNPLA3, TBC1D10A, B4GALNT3, EGR3, PLA2G10, ULK1, CDON, CALCR, MCF2L, SIGLEC15, BIRC3, PLEKHG6, GPR68, RETREG1, RAB31, FOXC1, MEIS1, BLVRB, FARP1, ADCY5, TMEM266, NDRG4, GADD45B, SEC14L5, WFS1, BRINP2, OSTF1, PADI2, SOX9, ST6GALNAC4, GREB1, XBP1, NHERF1, HAS3, CHD9, DPM2, KCNG3, TNS1, HLA-DRB5, SIAH2, SLC47A1, GPR20, FOSL2, SLC16A3, MICB, PBX4, DMRT2, SNAI1, NKAIN1, ADAMTS9, KCTD6, KIF12, RTKN, HPN, CD9, PPIF, SYNDIG1, WNT16, TGFA, RGS10, ADIRF, SLC14A1, FGFR2, FMN1, TFF3, FAM131C, HLA-DQB1, SBNO2, BCR, SAMD15, TJP3, SPOCD1, CSPG4, CHPT1, SMAD7, SCNN1G, CYP2B6, FAT4, HR, SYNPO2L, HEG1, NEIL2, HCK, KSR1, CCN5, OCEL1, ABCA3, HAAO, CLMB, GRIK3, HSPB8, PITPNM2, FCMR, GRIK4, BATF, ZNF703, MAFB, NAV2, ELF3, SH3RF2, SLC7A5, FAM3B, CUEDC1, SH3TC1, SPATS2L, PLCD3, TMED8, NTRK2, HES4, PRSS27, KLF10, PPP1R3B, MINDY1, FHDC1, JAK1, LHX4, GAB2, NR5A2, ABAT, TMPRSS2, CYP26B1, GADD45G, HS3ST3A1, RARA, SH3RF3, PLIN1, AFF1, ENTPD3, SLC1A2, SYNJ2, TLR5, CXCL12, MREG, UPK3A, PTPRH, SLC26A1, PDE7A, HOXC4, SYBU, SHB, FLNB, CHST8, SEC14L2, SPEG, RASGRP1, CD82, PRAG1, ELAPOR1, SLC2A1, GSE1, HEY2, B3GALNT1, CLDN23, CASP7, PDLIM2, A4GALT, STC2, PKDCC, YPEL2, CARD10, GCOM1, VWA2, LRIG1, TOB1, LSMEM2, NCMAP, JARID2, ASB13, SOCS3, KCNK12, SMPD3, DAPK2, KIF21A, USH1G, AQP3, KDM7A, ADGRB2, AP1B1, RASA3, IGFN1, KCNC1, GSG1L, KDM4B, KCNK15, NECAB2, OVOL2, SYT12, TMEM255B, TMEM26, SPTBN5, DLX3, IGFBP4, P2RY2, BCL11B, ANKRD2, KAZN, ONECUT2, TMEM120B, SGK1, SIDT2, SLC6A3, NOS1AP, GALNT16, PLXDC1, DLC1, CYP24A1, CA12, CPM, EMX1, ANXA9, CACNG4, PRKAG2, PDLIM3, TFF1, SH3BP5, FHL2, NBPF6, NPY1R, GSC, DEGS2, ADAMTSL5, KCNK5, DOP1B, CD22, HDAC11, ATP11A, FBXW10, SPNS2, ATP6V1C2, CACNA2D2, HS3ST3B1, B3GNT3, PTGES, B4GALT1, PLIN4, SPSB1, SDC1, RAPGEFL1, STK24, NDRG1, PLIN5, HPGD, FREM2, FAXDC2, RAMP1, INSYN1, HLA-DRB1, PLEKHH1, C6orf132, HAP1, RNF223, MERTK, ST8SIA6, FOS, TIPE3, AXIN1, SYNE3, SYT8, ENTPD8, RUSC2, COLEC12, SLC2A14, ZMIZ1, NMRK1, COL18A1, SOCS1, MMRN2, SLC22A4, PADI3, PCP4, C5AR2, TIPARP, RET, GNA14, TPD52L1, ADRB1, IGF2BP1, GRIN2C, ANKRD29, TAGLN, TSKU, LONRF2, RNF144A, PIWIL4, COPS9, FAM25C, PPM1J, IRS2, ENPP2, FAM178B, SLC25A42, ARTN, PRSS22, RHOD, PIP5KL1, NRP2, RHOBTB3, BTBD19, PKIB, SLC2A8, RIMS4, CHST1, CA2, SH2D3C, TIFA, CELSR1, RGS16, GAS6, PSG9, SCNN1A, RHOBTB1, UGCG, MN1, INHBB, SPRY4, UST, REEP1, WHRN, SMOX, CCND1, BCL2, ISG20, PGBD5, EHD1, MAP3K8, ACSS1, TRPC6, PLOD2, NRIP1, MBOAT1, USP31, SEMA3B, SLC25A25, IL17RB, PLAAT3, MYC, FAM43A, TPM1, IL2RB, SPTBN4, WNT4, P2RX7, SLC25A24, TNS4, DHRS2, CFAP99, PXK, TH, PEX11A, B4GALNT2, PSD2, PRDM1, PODXL, TBKBP1, ENTREP1, BMP4, ADRA2C, CDH1, CCM2L, SCN1B, EEPD1, ACOT4, ADCY9, MGST2, NXNL2, FOXK1, CCNP, RBP7, AKAP1, CLMP, USP35, BARX2, C1QTNF6, KCNK6, EFNB3, SEPTIN9, SMOC2, LRRC15, LRRN2, SPINK4, OLFM1, DOK7, TGIF2-RAB5IF, TMEM229B, DNAAF1, CBFA2T3, KRT15, SLC38A12, MYEOV, HES1, SPATA9, DEPTOR, MAN1C1, PDGFB, CXXC5, ARHGEF10L, SLC22A5, TFCP2L1, ITPK1, FGD5, MANEAL, OSGIN1, FOXN1, CELSR2, SEPTIN5, VASN, CYP4F22, DIO1, EPB41L1, RUBCNL, ELF1, ARL3, CYP4F11, SCARB1, VWF, LMO1, CILP2, LDHD, RNF224, SULT2B1, NBPF4, LAMA3, ANO1, LYZL2, SFXN2, BMPER, CISH, GLDC, AGR3, SNX24, SDC2, ECE1, CCDC80, ABCA4, MYBL1, WWC1, SVIL, AMZ1, PARM1, DHRS3, SMTNL2, RBM24, MAPT, ABHD2, SCNN1B

Column: 41388_2021_1985_MOESM7_ESM.xlsx-siRAC1_2fold_genes-GeneID
Caption: in MCF-7 cells three days after the cells were transfected with the more efficient siRAC**1**  Supplementary Table 1
Genes (1744): PSCA, MATCAP2, PCYOX1L, BRCA1, LRP1, RNF223, PRMT3, RELB, PTGER4, PIK3IP1, TENT5C, SHC2, RLN2, ZSWIM8, BRCA2, CCDC92, LRRC8E, GLYCTK, KDM6B, TEX22, PGLYRP2, EMID1, SIK1, CTNND2, PLA2G3, GALE, ID3, MTBP, MYBBP1A, NPHP1, MELTF, ATP6V1C2, ERCC6L, TFF1, GNA14, TGIF2, ANKS1B, MMD, DUSP5, PLEKHO2, LRR1, PBK, NEMP1, ALDH1A2, CEACAM5, HAUS7, POLA2, NFKBIZ, MYBL2, RIPOR1, CA4, FBXO5, HS6ST3, CDCA4, PHF19, ATOH8, TRPM4, CTSV, PRRT1B, SOS2, HLA-DMA, GALNT11, ATP7B, BCAS1, ZSWIM5, RFNG, RBM14, PIM2, KCNH3, MRI1, SUSD1, RPP40, CCDC148, ASS1, TAP1, C6orf141, SUV39H1, MSANTD3-TMEFF1, CEP128, PHGDH, DHFR, PLEKHA2, NKAIN1, PTPMT1, PIM1, NEXMIF, NCAM2, ANKRD34B, DOCK11, ZNF467, WIPI1, KIAA0513, NCOA1, MAD2L1, METTL27, SPNS2, EPHA2, SSBP2, GRAMD1A, DOHH, NDUFB5, MCM2, KIF12, H3C11, ZNF391, GBP1, RECQL4, AFAP1L2, SH2B3, TAF1A, FZD2, HCN2, SLC12A4, RASD1, CEACAM19, EXOSC2, DCLRE1B, FBXL13, CYP26B1, CDKN1A, CPM, YDJC, COMMD3-BMI1, PPT2, UGT1A6, ZNF438, H2AC11, CRLF1, GPT2, TMEM139, TC2N, H4C2, NOP2, RRM2, EME1, MRPL16, MARF1, MMEL1, KIF24, FN3K, APBA1, CDC45, ACOXL, WNT3, PAIP2B, CRACD, TFF3, MITF, ZNF117, COL3A1, MESP1, BTG2, ENTPD1, EGFL7, RAB29, HELZ2, NOC3L, RILP, FCF1, CCDC85A, PLXNA4, B3GALT5, LMNB2, GIPR, RETSAT, QDPR, CCDC117, AMD1, NATD1, LYST, UBE2L6, METTL1, HPS3, COPS9, MCM10, IZUMO4, SCCPDH, SLC2A1, RNF32, SESN3, TP53INP2, RAPGEF5, SNX10, DNA2, NRSN1, SMAD3, CRISP3, FOXO1, PLXNA3, CTU1, PPAT, PIK3AP1, ZNF695, PBLD, HMBS, CTU2, MRPS2, FARP2, NCAPG, CHAF1A, CHGA, TTC28, PLBD1, CRYBG2, RAD51AP1, CDON, AKAP9, SGCB, CDCA5, MYH10, WDR43, ATRNL1, TGFB3, RUVBL1, TTC9, RAB31, SRFBP1, TRIM2, CDK2, H2AC7, HEG1, PDF, POTEE, ANOS1, SGO1, SPART, GPATCH4, ID2, RPA3, WWTR1, SOWAHB, ADAM20, HAAO, EPAS1, PCDHGC5, GLB1L2, ZNF358, ST3GAL5, GPAM, GPC6, BTN3A2, POLE, TRERF1, RNF144A, ATP8B2, MUC1, PSMG1, SYT1, CENPN, ESCO2, CHEK1, LIG1, RFC5, GPRC5A, ACSS3, RPP25, FIGNL1, ATP11B, SLC7A11, MT1F, SLC39A8, COQ8A, PAPSS2, PKMYT1, SACK1D, TIPIN, CDCA3, TFEB, TOMM6, FA2H, ZBTB12, PAQR6, GGCT, UBE2H, DHODH, KCNK5, MND1, PTMS, BSN, NEK11, H2AZ1, BCAM, EPB41L4A, CTSH, CENPQ, SPRY4, SACK1B, RHOV, CDK6, MCTS2, MT-ND1, GPX8, TMEM45B, IFIT5, RHOBTB1, LONRF3, TMEM117, ANO9, PPIH, DTD1, NECAB2, DSCC1, SLC26A2, EFNB2, KLF2, IGFBP3, GREB1, LDOC1, TBC1D22A, DCLK1, GSAP, IFITM2, UCK2, BICDL1, ST6GALNAC2, PUS1, ECHDC2, SLC2A13, AMOT, MIIP, SLC17A5, FBXL17, SMOX, RCN3, GRHL3, TST, CISD2, PRMT5, URB2, OBSCN, STARD13, TPD52L1, CPOX, GASK1B, WWOX, PALM3, AKAP5, POTEJ, TIAM1, DDX31, CGA, CA11, H6PD, CCDC89, SEZ6L2, PLCE1, KLF8, NR4A3, COL28A1, RGS16, HPRT1, LRRN2, GAB1, TMEM63B, CCT7, ANKHD1-EIF4EBP3, RGS6, ZMAT1, HR, EPB41L5, DPH2, TINAGL1, KDM4A, BIRC5, EIF2B3, GPR137C, NPAT, POLR1G, LRIG1, VRK1, PRR36, PRKAR1A, SERPINA3, CDC20, ZNF367, HASPIN, ADAM11, STXBP2, IFI27L1, DEPDC1, ABCB10, DOCK8, GLDN, PLIN5, PDP1, AMOTL1, GPER1, RASGRP1, SULF1, ZNF222, PLCB1, EEF1AKMT4, TTC39B, SLC6A14, NINL, CCDC88B, SYNGAP1, KDM7A, SACK1A, TCP11L2, FANCB, EPOR, TSPAN33, NAB2, RIOX2, EPRS1, MRPS26, ARNT2, ABCA10, TXNDC5, MPI, RAB3B, GAS2L3, TIAM2, PEG10, RFX3, COA7, LTBP2, AFG2B, TWNK, FREM2, UGDH, CDKL5, PAK1IP1, CBR3, MAPK8IP1, KIAA1217, CDC6, EVL, CAB39L, ZIC2, TFPI2, CIP2A, SCML2, CD22, NAT10, H2BC13, IFITM10, ZNF862, AZGP1, NLN, TMED10, HDAC5, RETREG1, PDXP, BORCS6, C1QTNF6, PRIM1, SORD, RALGAPA2, RNF145, ID4, SDK1, GRPR, MYLIP, ATPAF1, TMEM242, FAM216A, HPGD, PLK4, THYN1, NMI, JADE1, SPINT1, PDCD2L, ERO1B, TLCD1, PPIL1, POTEC, MICAL1, C19orf44, TLCD3A, A4GALT, H3C12, PPARGC1B, CSRP1, ALCAM, NXT1, DEPDC1B, TGM2, NRIP1, PINK1, NRARP, CAMK2D, ASNSD1, HSCB, SGK1, INHBA, LYAR, HHEX, ARL15, DSCAM, RFC4, OLFM1, KPNA2, CARNS1, MRPL11, NR5A2, WDR4, HBEGF, TNS1, ARHGAP42, LOXL2, CENPU, ETV4, FAM111B, PAK3, RRS1, PCLAF, SCNN1B, DEPP1, BICRA, GTPBP3, TMEM35B, CDRT4, TYRP1, TDRD1, MARK4, MED12, CELSR2, CPEB4, CLSTN3, SKA1, ECM1, DTL, AREG, CCDC138, TMEM97, E2F7, VXN, SLC35G1, PRKCG, WDR12, PKIB, NANOS1, ADM5, ATP5MC1, PRR7, MNS1, PPP2R5B, GPR137B, RRP1B, IFT56, CLSTN2, SNED1, STC2, CACNG8, SMKR1, PCNA, ALDOC, CEACAM6, NCMAP, TACC2, IFI27L2, LDLRAD3, H4C9, NAV2, PNPLA7, RAB3IP, H2AC20, IRF6, PARD3B, CEP41, PGM5, CDKL2, MLXIP, NUDT1, ALKBH2, IMPDH2, LPCAT3, SRRM3, BCS1L, ZNF280C, FKBP10, UGT1A4, DHRS2, LIN7A, PARVA, TMEM64, MAT2A, FIGN, MGLL, METTL8, SLC6A8, KBTBD8, H4C3, TICRR, TMEM59L, KIF18B, ZIC5, ATP8A1, UBA7, CDK19, TRAP1, CD8A, PLXDC2, GKAP1, TCF7L1, AMBP, MYH14, TSPAN6, TBC1D3L, TRAFD1, MCM5, MICB, TFRC, MPV17L2, CASP2, NUAK1, ADRA2C, CLMP, HNRNPAB, ASB13, CDCA7, FMN1, RPL39L, POLR1B, NEDD9, MECOM, EGR3, STAT2, TK1, TEAD4, BRINP2, DYRK4, CHRD, SMTNL2, LCMT2, MOSPD3, GPR19, SRSF7, TRMT61A, FBXO3, ITPRIP, PINX1, BRPF3, DBF4B, ABCF2, ABCE1, GTF2H4, CA2, CCND1, ZC3HC1, ITGB6, GBP2, LMCD1, AP1S2, SERPINA1, MAPRE3, NEBL, SETD7, MCM8, RIMS2, CAMK2N1, PRKCZ, H2BC21, CYB5R1, ABLIM3, AGR3, BACE1, CALCR, RFTN1, TMEM140, OIP5, C1orf115, DENND1B, EXOSC5, LRRC37B, PIMREG, CHSY1, ELFN2, CSTF2, UGT2B17, H3-3A, IL17RB, SPINK5, CDH18, POGLUT2, CTNNA3, ZWILCH, TRAM2, HS6ST2, OXTR, FUBP3, ASAP1, ASPH, CDCA7L, GADD45B, NRK, SELENBP1, CPNE2, JAK2, BOLA3, GRM4, CCSER1, KRT81, RFT1, HIPK2, ABTB1, RPUSD2, TEX30, PTCH2, MYO1B, NOXA1, LRRC3, SPINK4, SLC26A1, H4C16, RCL1, RENBP, S1PR5, THOC3, ACSL3, CKS1B, GGH, PNO1, DHX58, MCM6, NUP35, HMGB2, FAM107B, MIS18A, MTHFD1, PAQR7, SP100, C9orf40, EIF3CL, PCDHB8, WDCP, AMER1, TIMM8A, TEDC2, RRP15, SNRPD2, VWF, DNAJC6, SDC2, ADAM19, AGPAT5, TMPRSS3, STRA6, SYT10, ACOT13, SYTL2, MARS2, SLC9A1, PARP9, MRPL21, TRAF3IP2, MTCL1, VWA3B, ACTG2, KRT13, SDK2, CRAT, GNB1L, H2BC9, ENPEP, LIPA, DHX34, ADAT2, MACROD2, CMPK2, AADAT, OAS1, DENND11, DOK1, BST2, JPH1, PUM3, FBXO25, MAP1LC3B, GLA, HES6, XK, ZNHIT2, PLAAT4, POLR1C, PAQR8, NLGN2, CENPM, MSMB, RPS17, SULT1A4, LHX4, ENDOD1, PDZK1, TEAD3, ELOVL5, TRMT10C, PYCR3, EIF2AK3, MPPED2, UNG, WDR77, RIC3, KIF2C, ENC1, PLA2G4C, MEX3A, RELL1, SYP, EML5, ATP9A, PPP1R3C, DUSP10, CENPP, PLEKHB1, KLF13, CLIC1, MYC, THSD8, C2orf72, SLC16A6, FAM89A, GSTM2, PPP3CB, FAM53B, FRMD5, NUDT15, SINHCAF, PGAM5, CPEB2, H2AC17, COL5A1, SLC45A4, PPL, KCNK15, NUP155, CCNA2, MPP2, PAICS, ADM, TRANK1, PTTG1, ANXA3, ITM2C, PRTG, ARTN, NFAT5, MAP2, NT5C2, ASMTL, MB21D2, ESYT2, AHNAK2, CACNA2D2, OGFOD1, DLX3, PHTF2, ACVR1, AHRR, PLXNB3, KPNA7, TNFRSF11B, PPFIA2, GPR37, NEURL1B, ASAH2, CCNDBP1, LRP8, SEMA3C, ARHGAP11A, TMEM191B, FABP5, CMSS1, EIF4EBP3, EHBP1L1, MYBL1, NDC1, TMEM120B, RET, RHPN2, ATP13A4, THOP1, CALML4, H4C11, PLEKHD1, ABAT, SRGAP3, WNT9A, HAUS8, UBE2QL1, TUBA3D, H2AC14, BCL9L, PITPNM1, CKLF, KLHL31, BBC3, B3GALNT1, SWI5, SNORC, STAT5A, CDKL4, MRPL15, LHFPL2, MUCL1, TUT1, L1CAM, EIF4E3, EML2, TAPT1, DTNA, SACS, NPIPB9, MRPL12, XRCC3, TAFA5, RPRM, AOX1, SYNPO, TNRC6C, PGR, DDX28, DDAH1, PCBP3, TAOK3, EFNB3, BIK, AQP6, VKORC1, RALGPS1, RGS9BP, SMAP1, TOMM40, USP35, MAGEH1, IL24, SLC25A24, NSMF, PCDHA6, RAN, MGP, CNKSR1, BAK1, LAPTM4B, PCMTD1, THNSL2, CCN5, TTLL3, GOLGA6L4, SPRY1, LMO7, MUC3A, SCFD2, ADGRE5, H2AC8, POLQ, THBS3, GHR, SYF2, ZNF469, TLE6, MORN2, RRP9, SFR1, SLCO4C1, ABCA1, EEF1AKMT1, TOM1L2, ITGB8, PRSS23, MIX23, SALL4, FAM171B, POLR1E, GLIS2, MVB12B, CCDC126, ADORA1, HOXC11, LRP2, RUNDC3B, SRSF1, ALAD, FTL, FAM78A, SMIM11, PDGFB, RPL36A, SLC22A23, CLEC3A, COL12A1, AGR2, LAPTM4A, CBX5, CCDC191, RAD51C, E2F3, PRDX4, ZNF821, NOP58, CA8, TIFA, ZNF134, PRSS53, TWSG1, EGR1, MAD2L2, CAPN2, NMD3, LOXL3, ISG20, H1-5, PYROXD1, RORC, BMAL1, PRX, RFESD, ZBTB20, LIMCH1, SAT1, RDH11, GINS4, SLC4A3, BDKRB2, SYNE1, SREBF1, PKIA, DNAH5, FAM229A, APOBR, OTUD1, MUC16, TP53INP1, SPATA13, CYFIP2, FURIN, BRDT, RAPGEFL1, ACHE, H3C6, ADAM2, CATSPERG, NFIA, HTR2C, NEDD1, SMIM5, PMAIP1, KLF9, CREBRF, PARP10, SEMA4G, SLC22A4, LRRC37A3, MYB, PLGLB2, FBP1, NPTXR, PRPH, MX1, KAT2B, RFC2, TLR2, FUT9, NHP2, NKRF, TRIM29, MT2A, DGLUCY, CDCA2, SMC2, FAS, KCNF1, RNF207, KCNH1, RFC3, RAD51, TPTE, AKR1C2, RTP4, GINS1, POMT2, TLE2, ZC3HAV1L, C1orf56, APOL3, ERC2, MCL1, COL6A1, SEC14L1, H2AC12, CPQ, NPIPB6, CXCL12, ATOSA, CRACDL, SYTL4, KRT15, ARHGAP11B, CPAP, SYNPO2, COQ3, GNPDA2, NOLC1, CORO2A, ARHGAP18, FGF12, MAN2A2, PVR, NME1, H4C1, MYH11, SEMA6A, GAB2, LDB3, SLC25A19, HLA-DRB1, CDHR3, FCRLB, NPIPA7, PROM2, HOPX, SLC44A2, UHRF1, ADGRB1, ANLN, DIXDC1, AKAP6, CA12, SKP2, POLE4, TSKU, MATN3, KCTD18, NBPF4, PRRT2, SUSD3, MTHFD2, PKP1, MISP3, PDSS1, PLIN4, SORBS1, ZFYVE1, NXPE3, CENPK, SERTAD4, H3C8, C3orf70, TPK1, CLDN1, GMNN, MRPL17, MTFR2, FRMD3, DISC1, RAB7A, NEK7, POTEI, PACC1, SPDEF, EGFR, ISG15, SASS6, CDH11, CAP2, MAP2K5, CYP4F22, H2AX, SWAP70, HPDL, TMT1A, PHB1, MME, CASTOR1, THSD4, IER3, FSTL4, MAPK15, GGT1, SLF1, DDIAS, DSN1, TYMP, SEMA4C, CSTA, AKAP7, SLC7A5, PES1, RELT, CCDC28B, GCNT4, CCDC85B, PNP, SERPINA5, GFPT1, CAMK1, NUTM2D, FOS, NCAPH2, RPF2, GPRASP2, CPLANE1, H3C4, SLC1A2, TRADD, MTHFD1L, GSR, BLNK, SIAH2, CDKN3, RERG, E2F1, RBL2, PRMT6, WDSUB1, GEMIN2, TP63, ATP6V0A4, HEBP1, PPAN, CFAP161, KIAA0040, NXPH4, SPATA17, TMEM150C, MYEOV, MMS22L, FGF13, TUBA1B, MYO6, ELOVL2, CATIP, SKA3, POU6F2, HAUS2, KMT2B, SESN1, CSRP2, TIMM10, AUNIP, MTURN, ABCD1, ARHGEF28, MMP16, PODXL, H3C14, CSE1L, NUDT7, YPEL5, NEIL2, LRG1, HUNK, DNAJC9, EPS8L1, PCP4, NHERF1, POLE3, IFI35, LDLRAD4, SPDL1, ZNF485, NIFK, GDPD3, TUBG1, TUBB, C5AR2, FBXO2, YPEL2, CDKN2B, KTI12, UGT1A1, SIVA1, MCM3, ZNF233, GSG1, HHAT, MAG, RAMP1, SACK1E, SPATA18, KYNU, PTAFR, UAP1L1, FAM110B, MSTO1, CD320, CLEC2D, TFPI, RHOC, BAIAP3, NXPH3, ARL11, MRPL24, BCORL1, TMX1, GFRA1, SOX9, MOB3C, SLC4A10, RIMS4, BCL2L12, H4C4, VAV3, GPN3, HSPBP1, CTPS1, CLMN, MCM7, TMEM59, XKR6, POLE2, FAM20C, RRN3, ELP1, TARS2, TRIP13, GDAP1, CACNB3, BLM, ZC3H6, PDCD6, KAT2A, DMTN, CDC7, ERBB2, NCALD, MXD4, ANKRA2, H4C6, IGFBP6, PNRC1, SESN2, IER5L, GPX2, H2AC15, GABBR1, MVP, ADAMTS9, MMACHC, CALCOCO1, IFITM1, TMBIM1, CYP1A1, NDRG4, H2AC16, RASSF4, QPRT, PVALB, GGT7, S100A6, DEGS1, MMP11, APOD, PSMC3IP, H3C13, ZG16, DNLZ, WDR3, SMAD9, MAN2B1, TMTC3, CD44, HLA-DRB5, TANC2, SLC5A12, SERF1B, PM20D2, SMN1, LAMB2, C14orf132, CLSPN, ARMCX2, ZNF217, TBC1D2, TIMM21, NCAPD3, PHC1, ALDH1A3, KLK11, AKR1C1, C1QTNF3, CTSF, H2AC21, RBM24, GAREM1, AMTN, PPM1M, S1PR3, PBXIP1, ACTRT3, EPHX4, PTPRN2, PWP2, FBXO16, NLRC5, FAM151B, TMEM63A, KCNJ8, TUBAL3, SFXN4, CDT1, TGFB2, RPS2, HINT1, DKC1, KIF1A, HMCN1, TMCC3, H3C1, IQCN, LANCL1, IL11RA, OPTN, ADAMTS20, ANKRD18B, SFXN2, OAS3, TAF4B, CEMIP, DCAF5, SERHL2, CHEK2, VIL1, REXO5, HSD17B14, CCNG2, GPR37L1, KNTC1, CMC4, ZNF736, BEND3, TNF, ANKRD30B, FAM110C, SELENOM, LRIG3, TMC6, STX12, PHLDB2, CCDC86, ITGB4, HLA-F, NECTIN3, FSCN2, KCNJ3, IL10RB, SPAM1, KRCC1, BMF, ZNF703, NOX5, SMIM36, ZDHHC8, BMP1, RRM1, PLLP, FANCA, UTP15, SEC14L2, HLA-DQB1, OAF, POLR1F, TP53I11, DNAAF19, MGAT4A, DCLRE1A, BNIP3, EPB41L2, H2BC15, BRIP1, DRD1, RAD54L, DYRK1B, RIGI, STMND1, FARSB, SLC12A7, SLC16A1, RIBC2, PLGLB1, ATP5PB, PCDH10, RFXAP, PRAG1, KCNH2, NAIP, ACOX2, CRISPLD1, GABARAPL2, SORBS3, ATXN1, BOP1, ZNRF3, COL7A1, FCGRT, MYO15B, FAM133A, TMEM256, TXNDC12, LCK, TACC1, ZFAND3, ASAP3, SLCO3A1, RPS6KA2, NME1-NME2, LDHA, GPNMB, ACADS, DDX60L, PAQR5, EFEMP1, TMEM201, KCNMA1, RSAD2, ATOSB, COL18A1, CDC25A, AMZ1, NTN4, PPP1R14B, ABCG1, CENPW, CLU, RUMY3, ZNF511, MRTO4, ZNF114, PLOD2, SLIT1, POC1A, ANKRD10, ENTPD8, CCDC149, COL4A5, SBK1, PPFIA4, ERAP1, FLT4, SLC25A15, IFI6, NHSL2, RAC1, FJX1, S100A9, C5orf34, MFAP3L, DDX11, TGFB1, ANO8, SGK3, TEX19, CHAC2, SYNGR3, FRY, TBC1D9, GAL, KLHL23, CAPN13, NFATC2, TNS3, TMPRSS2, CDC25C, H1-3, CCDC34, LZTS3, UGT2B15, SHCBP1, CDCA8, RHOU, MINDY4, ORC1, CPNE7, SLC36A1, TIMP2, MAP6D1, ERBB4, TMTC2, SLC9B2, SLITRK6, MET, STXBP1, TPRG1L, BNIPL, FCGR2B, WDR75, SLC35B3, CMYA5, PTGR1, ZNF333, CCT4, SPRY3, GINS3, BBS1, AIRIM, POLR3G, HEY2, ATP8A2, LYSMD4, HAUS5, CTH, GMPR, TFAP4, PSMB8, KLHL24, SGCG, ZYX, DENND3, SAMD9, IL20, JAG1, WRAP53, SLCO2A1, MINAR2, SNX24, FEN1, RADIL, REL, FBXO32, FASTKD2, PIK3R1, DRAM1, TMEM65, NOP16, COXFA4L3, H3C2, NPY1R, FAM187A, LIPH, SYAP1, COQ2, GULP1, NLE1, AFF2, COL6A2, FOXC1, CCDC183, PITX1, DISP1, PARP12, LSM11, IGFBP4, ARL3, EXO1, MTFP1, CCDC71L, PLCD1, ARHGEF38, GDPD5, ADCY6, WDHD1, IGSF1, MIF, NBEA, SLC25A25, TRIM38, MAP7D3, PRR5-ARHGAP8, ABCC2, FAM25A, CTSO, STK39, PADI3, HECA, KLF6, ZNF513, NPM3, KDM5B, HELLS, MON1A, CREB3L1, REXO2, ZP3, IFIH1, ST8SIA6, ZNF462, TMC4, STAC3, ATAD5, CDC42EP2, ANKRD23, FZD4, ALDH1B1, MAPK8IP2, PPIF, INSR, SHFL, TTC27, VGF, BUB1B, NEDD8-MDP1, PCOLCE, IFITM3, DOK4, PDCD11, FSTL5, LRMDA, NAALADL2, XAF1, DUS2, TSPAN1, CENPS, DTYMK, GXYLT2, XRCC2, SERGEF, AUTS2, SLC25A10, NEURL1, DPY19L3, SLC25A30, IQGAP2, WNT2B, ZNF704, GEMIN4, PTK2B, POP1, STON1, ARHGEF25, DARS2, AMER2, BFSP1, YPEL3, PLA2R1, MAT1A, GARRE1, TREX1, MFSD6, GRIP1, RPA2, RAB26, ELF5, RNF43, ARHGEF37, SLC6A9, H3C7, TMEM94, CTSD, RPN2, TMC5, NBPF6, P2RX2, ENPP1, GPR143, PADI2, P2RY11, ATP2C2, XBP1, NT5E, IL1R1, RTL5

Column: 41388_2021_1985_MOESM1_ESM.docx-0-target_gene
Caption: We annotated all detectable ER binding sites to 9**3**  Supplementary materials
Genes (10): RAC1, CXCL12, GAPDH, TNFRSF11B, ESR1, TFF1, CCND1, IL1R1, MYC, GREB1
